Paper: PMC12643641
Source: Rummagene, which extracts columns of genes from supplementary tables. Genes are given as human symbols even where the study used another organism, and not in the table's order.

Column: medi-104-e43786.nxml-Table_3-Gene_name
Genes (28): CXCL10, CAV1, HMOX1, MYC, HK2, AHR, SERPINE1, SCD, LYZ, TOP2A, IGFBP3, EDN1, ICAM1, C5AR1, MMP9, COL1A1, ALOX5, PTGS1, CXCL2, VEGFA, CDKN1A, GJA1, SLC6A3, IL1B, EGFR, TGFB1, CCND1, VCAM1

Column: medi-104-e43786.nxml-Table_4-Gene_name
Genes (21): PRKCA, FABP1, ACP3, CYP1B1, ADH1B, ERBB2, ADH1C, CA2, MGAM, EGF, NR1I3, PLAT, PTGER3, NR3C2, PLG, ADH1A, MAOA, ITM2C, CAT, POR, DIO1

Column: medi-104-e43786.nxml-Table_5-Mol_Id
Genes (16): ICAM1, EGF, MMP9, VEGFA, TGFB1, PRKCA, IL1B, CAT, CCND1, VCAM1, EDN1, MYC, HMOX1, ERBB2, EGFR, SERPINE1
